Paper: PMC10575545
Gene lists read by software from the paper's tables and supplementary files (Rummagene). Names were converted to human gene symbols, whatever the organism studied; row order is not kept.

Column: pgen.1010901.s038.xlsx-SA_Table-Unnamed_3
Caption: Position on the Z chromosome of the European crow genome v5.6 corresponding to the gameologs identified in neoaves and flycatcer (Bellot et al. 2017 [119]).(XLSX)  Click here for additional data file
Genes (90): GOLPH3, RFX3, CDC37L1, DNAJB5, CDC42SE2, NOL6, TNPO1, SUB1, MAP3K1, PLK2, MTMR12, UBAP1, RUSC2, LIPG, PRKAA1, BTF3, FEM1C, UBAP2, ZFAND5, UBQLN1, PARP8, RFK, ZSWIM6, SGTB, PIAS2, ELOVL7, SREK1, MIER3, MRPL17, NFIL3, FST, ZBTB5, CMYA5, ZBTB35, SMAD2, TBCA, MOCS2, AQP3, DCTN3, FCHO2, ZNF462, AP3S1, ERCC6L2, SLC25A51, HINT1, CCBE1, HNRNPK, DAB2, ZFR, KIF2A, IER3IP1, IL6ST, RPL37, CHD1, SMAD7, JMY, RPL17, HMGCR, CKMT2, NIPBL, ABHD17B, RGMB, HMGCS1, SNX18, SPIN1, ARRDC3, FAM219A, RICTOR, KGD4, RAI14, MAP1B, ZNF367, SREK1IP1, C6, KCMF1, GHR, PCSK5, RMI1, SCAMP1, DCAF12, GPBP1, APC, SNAPC3, RNF38, DYM, ARK2C, RASA1, EGFLAM, ARL15, SMC2
